Paper: PMC11989991
Gene lists read by software from the paper's tables and supplementary files (Rummagene). Names were converted to human gene symbols, whatever the organism studied; row order is not kept.

Column: materials-18-01498.nxml-Table_2-Specimen_No_1
Genes (6): ST7, CRYBG1, DENND2B, MMP11, SDCBP, CD82
